Paper: PMC7859172
Gene lists read by software from the paper's tables and supplementary files (Rummagene). Names were converted to human gene symbols, whatever the organism studied; row order is not kept.

Column: main.nxml--Gene_protein_name
Genes (8): CXCL1, CDKN1A, GAPDH, CXCL8, CXCR2, TP53, CDKN2A, CDKN1B

Column: main.nxml--Target_gene
Genes (6): YY1, TP53, CXCR2, CEBPB, MEF2A, VDR
